Gene lists read by software from the paper's tables and supplementary files (Rummagene). Names were converted to human gene symbols, whatever the organism studied; row order is not kept.

Genes (1940): A2ML1, AADACL4, AADAT, AARS2, ABCB5, ABCC10, ABCG2, ABHD4, ABL1, ABRAXAS1, ABTB2, ACAP2, ACBD3, ACCSL, ACD, ACIN1, ACKR1, ACP5, ACSM1, ACTG1, ACTL6A, ACTR5, ACVR1, ADAM12, ADAM33, ADAMTS10, ADAMTS19, ADAMTS5, ADAMTS7, ADAMTSL5, ADCY3, ADCY4, ADGRA2, ADGRF1, ADPRM, ADRA1D, ADRA2A, ADRA2C, AEBP1, AEBP2, AFG2A, AFG2B, AGAP9, AHDC1, AHNAK2, AIP, AJUBA, AKAP19, AKNA, AKR1B10, AKR7A2, ALDH16A1, ALDH1A1, ALDH1A2, ALG9, ALMS1, ALOX12, ALX1, AMIGO2, AMMECR1L, AMZ1, ANAPC7, ANGPT4, ANGPTL2, ANKRD16, ANKRD29, ANKRD31, ANKRD37, ANKRD50, ANP32B, ANTXR2, ANXA1, APCDD1, APPL2, AQR, ARAP3, ARF6, ARFIP1, ARHGAP1, ARHGAP28, ARHGEF19, ARHGEF40, ARID1B, ARL1, ARL17B, ARL4A, ARLN, ARMC10, ARMH4, ARNT, ARPIN, ARSI, ARSK, ART5, ARTN, ASAP3, ASXL1, ASXL3, ATAD3B, ATG9B, ATP11B, ATP8B2, ATP9B, AXL, B3GNT8, B3GNT9, BAG2, BARX2, BBS9, BCAP29, BCL2, BCL2L10, BCL7C, BCL9, BCL9L, BDH2, BDKRB1, BDKRB2, BHLHE40, BICDL2, BICRA, BLZF1, BMP1, BMPER, BNC2, BRAT1, BTBD19, BTF3, BTG1, BTG3, BTNL2, C10orf143, C11orf96, C12orf56, C12orf57, C12orf60, C14orf93, C17orf58, C17orf67, C19orf44, C1QTNF2, C1QTNF5, C1QTNF6, C1QTNF7, C1R, C1S, C1orf21, C6orf132, C6orf141, C6orf89, CA12, CACHD1, CACNA1G, CACNB3, CAD, CALHM2, CALHM3, CALML3, CAMLG, CAPG, CAPN1, CAPZB, CARD14, CARM1, CASC3, CASP2, CASTOR1, CBX1, CC2D2A, CCDC102A, CCDC12, CCDC178, CCDC71, CCDC74B, CCDC8, CCDC80, CCDC9, CCDC97, CCN5, CCNB1IP1, CCNI, CCNL2, CD164L2, CD1B, CD248, CD276, CD81, CD83, CD9, CDAN1, CDC42EP1, CDC42EP3, CDCA7, CDCP1, CDCP2, CDH24, CDH3, CDK4, CDKAL1, CDKL1, CDKN1B, CDYL, CEBPB, CENPP, CENPW, CEP131, CEP135, CEP68, CEP89, CERS3, CERS4, CFDP1, CGNL1, CHD3, CHMP2B, CHMP6, CHRD, CHRDL2, CHST12, CHST14, CHSY1, CHTF18, CIB2, CIC, CILP, CIMAP2, CIZ1, CKAP4, CLCA2, CLDN17, CLEC11A, CLEC1A, CLIC3, CLMB, CLOCK, CMIP, CMTM3, CNFN, CNN3, CNOT12, CNPY4, CNRIP1, CNTLN, CNTROB, COCH, COG3, COG5, COG7, COL14A1, COL16A1, COL18A1, COL1A1, COL1A2, COL21A1, COL24A1, COL27A1, COL3A1, COL5A1, COL5A3, COL6A1, COL6A3, COL7A1, COLEC12, COMMD6, CPA4, CPA6, CPNE3, CPXM1, CPZ, CRABP2, CRCT1, CREB1, CREB3L1, CREB3L2, CREBBP, CRISPLD2, CRNN, CROCC, CRTAP, CRTC3, CRYBG2, CSDC2, CSKMT, CSNK1E, CST2, CSTA, CSTB, CTBP2, CTCF, CTDSPL2, CTF1, CTNNB1, CTNND1, CTPS1, CTSB, CTSK, CTSO, CTSV, CTTN, CTTNBP2NL, CUL7, CUX1, CWF19L2, CWH43, CXCL10, CXCL11, CXCL12, CXCL9, CYBRD1, CYP1B1, CYP24A1, CYP27C1, CYP2A13, CYP4F22, CYSRT1, CZIB, D2HGDH, DAAM1, DAPP1, DBN1, DBNL, DCAF16, DCBLD1, DCHS1, DCP1B, DCST2, DDAH2, DDIT4, DDX10, DDX39B, DDX50, DDX60L, DENND2A, DENND2B, DENND2C, DENND4C, DENND6A, DEPDC5, DET1, DHX35, DHX8, DHX9, DIO3, DIS3L2, DKK4, DLL1, DMAC2L, DNAAF5, DNAJC17, DNAJC21, DNMBP, DNPEP, DOCK1, DOCK7, DONSON, DPH7, DPT, DRD4, DSC2, DSG3, DSP, DST, DTWD1, DTX2, DUSP5, DUSP7, DVL2, DVL3, DZIP1L, EBF1, EBF4, EBLN2, EBPL, ECE1, ECM1, ECRG4, EDAR, EDN2, EDN3, EDNRA, EEA1, EEF1A1, EEF1AKMT3, EEF1B2, EEF1D, EEF1G, EEFSEC, EEIG1, EFEMP2, EFNA4, EFNA5, EFS, EGFL7, EGLN2, EHD2, EHF, EHMT2, EIF2AK3, EIF3E, EIF3G, EIF3H, EIF3L, EIF4A3, EIF4B, ELF3, ELFN1, ELK3, EMILIN1, EMILIN2, EMILIN3, EML3, EMP1, EMP3, EMSY, EMX2, ENDOU, ENPP1, EPB41L4A, EPC1, EPC2, EPGN, EPHA1, EPHA2, EPHA3, EPHB3, EPHB4, EPHB6, EPN2, EPO, EPS8, EPS8L1, EPS8L2, ERGIC3, ERN1, ERO1A, ERVV-1, ESPL1, ESR1, ETS2, EVA1B, EVA1C, EVC, EVC2, EVPL, EVPLL, EVX1, EVX2, EXOSC8, EXT2, EYA1, EYA2, EYA4, F10, FAAP20, FABP12, FABP5, FAM110C, FAM110D, FAM114A1, FAM133B, FAM135A, FAM162B, FAM193B, FAM20A, FAM227B, FAM25A, FAM43A, FAM86B2, FANCE, FAP, FAU, FBH1, FBL, FBLN1, FBLN7, FBXL22, FBXL7, FBXO17, FBXO46, FBXW10B, FCGRT, FCHSD1, FGF10, FGF11, FGF7, FGFBP1, FGFR1, FHIP2B, FKBP10, FKBP14, FKBP7, FLCN, FLT3LG, FNBP4, FOSL2, FOXL2, FOXL2NB, FOXN4, FOXP4, FRMD6, FRRS1, FUS, FUT3, FUT6, FXYD1, FXYD5, FZD10, FZD2, GADD45G, GAL3ST4, GALK1, GALNS, GALNT1, GAS6, GASK1A, GATA2, GATA5, GATAD1, GCFC2, GDF7, GDPD3, GEM, GFOD2, GGT5, GID8, GIPC1, GJA1, GJB2, GJB6, GLI3, GLIPR2, GLIS1, GLMP, GLP2R, GLT8D2, GLTP, GM2A, GMPPA, GMPS, GNB1L, GNB2, GNB5, GNG12, GNPDA1, GNRH2, GOLGA2, GOLGA6L4, GORAB, GORASP2, GP5, GPNMB, GPR137B, GPR142, GPR15LG, GPR20, GPR22, GPR78, GPR87, GPSM1, GPX7, GRAMD2B, GREB1, GREM1, GRHL1, GRHL3, GRID1, GRPEL2, GSDME, GSTM2, GSTM5, GSTP1, GTF2H2C, GTF2IRD1, GTF2IRD2, GTF2IRD2B, GTF3C1, GUCY1A2, GULP1, GXYLT2, H1-0, H1-1, H1-10, H1-2, H1-3, H1-4, H2AC20, H2AC25, H2BC11, H2BC18, H2BC21, H2BC26, H2BC4, H2BC5, H3-3B, H3-5, H3C4, HACE1, HAND2, HAP1, HAUS5, HCFC2, HDAC1, HDAC2, HDGFL2, HERC5, HERC6, HES2, HES3, HES4, HEXB, HEXD, HGSNAT, HIBCH, HIC1, HIGD1C, HM13, HMCN2, HMG20B, HMGB1, HMGCS1, HMGN2, HMGXB4, HNRNPA0, HNRNPA1, HNRNPA1L2, HNRNPA3, HNRNPC, HNRNPCL1, HNRNPD, HNRNPDL, HNRNPM, HNRNPR, HNRNPUL1, HOXA10, HOXA11, HOXA13, HOXA9, HOXB1, HOXD10, HOXD11, HOXD12, HOXD13, HOXD3, HOXD9, HP1BP3, HPGD, HPSE2, HRNR, HS3ST3A1, HSCB, HSD17B14, HSD17B6, HSPA12B, HSPB1, HSPB6, HTRA1, HTRA4, HUS1B, HYI, HYKK, IDUA, IER3, IER5L, IFI27, IFITM1, IFITM3, IFNA10, IFNA14, IFNA17, IFNE, IFNK, IFNL1, IFT52, IFT81, IGDCC4, IGFBP4, IGFBP5, IGFBP6, IL15RA, IL17RD, IL18, IL1RN, ILF3, ILKAP, IMPDH2, INAFM1, INPP4B, INSRR, INTS11, INTS15, INTS5, INTS8, INVS, IQANK1, IQCB1, IRAG1, IRF4, IRS1, ISL1, ISLR, ISM2, ISOC1, ISY1, ITFG2, ITGA11, ITGA9, ITPKB, ITPKC, ITPRIP, IVL, JAG1, JAM2, JAZF1, JMJD8, JUP, KANK2, KANSL1, KAT2A, KAT5, KAT6A, KATNBL1, KCNK6, KCNMB2, KCTD11, KCTD15, KDELR1, KDM4B, KDM5B, KHDC4, KHDRBS1, KHSRP, KIAA1328, KIAA1755, KIAA1958, KIF7, KLF4, KLHL17, KLHL20, KLHL22, KLHL8, KLK10, KLK11, KLK12, KLK13, KLK14, KLK6, KLK8, KMT5A, KREMEN2, KRT13, KRT16, KRT5, KRT6A, KRT6B, KRT6C, KRT78, KRTAP19-8, KRTCAP2, KRTDAP, KSR1, L3MBTL3, L3MBTL4, LAD1, LAMA3, LAMC3, LAPTM4A, LAPTM4B, LATS1, LBR, LCA5, LCE3A, LCE3D, LCE3E, LCN10, LDAF1, LDB1, LDB2, LDLR, LEF1, LGALS1, LGALS3BP, LGI4, LHFPL2, LIFR, LIG3, LIPI, LITAF, LMO3, LNPK, LPAR5, LPAR6, LRATD2, LRCOL1, LRFN3, LRFN5, LRIG2, LRP6, LRRC1, LRRC32, LRRC41, LRRC4B, LRRC70, LRRC8E, LRRK1, LRRN4CL, LSM11, LSM14A, LSM2, LSM7, LTB4R, LTB4R2, LTBP3, LTBP4, LTBR, LUM, LY6D, LY6E, LYPD3, LYST, MAB21L3, MAB21L4, MACROH2A2, MAD1L1, MAF, MAGEF1, MAGEL2, MAGOHB, MAL, MALL, MAMDC2, MAML1, MAML3, MAN1C1, MAN2C1, MAP2K7, MAP3K12, MAP3K4, MAP3K6, MAP4K5, MAPK6, MAPK7, MARVELD1, MAS1, MASP1, MAST4, MATN1, MATN2, MAX, MBLAC1, MCC, MCM3, MCMBP, MCUB, MDFI, MDK, MEAK7, MED12L, MED16, MED17, MED21, MED22, MED24, MED28, MED30, MEIS1, MEIS3, MELTF, MESP2, METRNL, METTL16, METTL17, METTL25B, METTL27, METTL4, MEX3A, MEX3B, MFAP2, MIB1, MICA, MICAL1, MIDEAS, MIER2, MINAR2, MIPOL1, MITF, MLLT10, MLPH, MMP11, MMP14, MMP17, MMP2, MMP23B, MMRN1, MORC3, MOSPD3, MPP4, MPZL1, MPZL2, MPZL3, MRC2, MRGPRD, MRGPRE, MRGPRF, MRGPRX1, MRI1, MRNIP, MRTFA, MRTFB, MSGN1, MSH6, MSL1, MSMO1, MSTN, MSX1, MTA2, MTAP, MUC20, MUC21, MUS81, MUTYH, MXD1, MXRA8, MYLIP, MYLK, MYO15B, MYO1H, MYOF, N4BP1, N4BP2, NAA16, NAALAD2, NAB2, NACA, NAGK, NAGLU, NASP, NCCRP1, NCK1, NCK2, NDN, NECTIN4, NELFA, NEURL1B, NEUROG1, NFAT5, NFATC4, NFIL3, NFIX, NFKB1, NHEJ1, NID1, NINL, NIPAL2, NKTR, NLGN2, NME6, NMU, NOD2, NODAL, NOG, NOP53, NOSTRIN, NPHP3, NPM1, NPM3, NPR2, NPW, NR1D1, NR2C2AP, NR2F1, NR2F2, NRBP1, NRF1, NRIP1, NRM, NSA2, NT5C, NT5E, NTAN1, NTN3, NTN5, NTNG1, NTRK1, NUAK2, NUDT9, NUMA1, NUMBL, NUP160, NUP35, NXN, NXNL2, NXT1, NYNRIN, OAF, OAS1, OGG1, OLFML1, OLFML2A, OLFML3, OPTC, OR10A4, OR10A5, OR10C1, OR10G2, OR10G7, OR10G8, OR10H2, OR10H3, OR10H4, OR10J5, OR10Z1, OR11G2, OR11H4, OR11L1, OR13C3, OR13C9, OR13D1, OR13G1, OR1A2, OR1G1, OR1J1, OR1K1, OR1L1, OR1L8, OR1M1, OR2A1, OR2A12, OR2A14, OR2A2, OR2AE1, OR2AG2, OR2AK2, OR2B2, OR2B3, OR2D2, OR2F2, OR2G3, OR2J1, OR2L3, OR2M2, OR2M5, OR2M7, OR2T2, OR2T4, OR2T6, OR2T7, OR4C15, OR4C3, OR4D1, OR4D10, OR4D2, OR4D6, OR4E2, OR4F6, OR4K1, OR4K15, OR4K2, OR4K5, OR4L1, OR4N5, OR4X2, OR51A4, OR51A7, OR51B4, OR51B6, OR51F2, OR51I1, OR51M1, OR51Q1, OR51S1, OR51T1, OR52B2, OR52B4, OR52E6, OR52I2, OR56A4, OR5A1, OR5AN1, OR5AP2, OR5AU1, OR5B12, OR5C1, OR5H14, OR5J2, OR5K3, OR5K4, OR5M3, OR5M8, OR5T1, OR5T2, OR5T3, OR6A2, OR6K6, OR6N2, OR6V1, OR7A10, OR7D4, OR8B8, OR8D4, OR8H2, OR8H3, OR8J1, OR8K5, OR9I1, OR9Q1, ORAI3, OSBPL10, OSBPL5, OSR2, OVOL1, P2RY1, P3H2, P3H4, PABIR1, PABPC1, PAK4, PAMR1, PAPOLA, PAPPA2, PARD3, PARD6G, PARP16, PAWR, PAX9, PBRM1, PBX1, PBX3, PCGF6, PCIF1, PCOLCE, PCYOX1, PDCL, PDE1A, PDE6C, PDGFRB, PDPN, PDS5B, PDZRN3, PEAR1, PFDN5, PGF, PGLYRP3, PGLYRP4, PGM2, PGR, PHACTR4, PHC1, PHETA2, PHF1, PHF13, PHF19, PHF2, PHF21B, PHIP, PHLDB1, PHLDB3, PI15, PI16, PI4KB, PIAS3, PIBF1, PIM1, PINLYP, PIP5KL1, PITX1, PKD2, PKDCC, PKNOX1, PLA2G3, PLA2G4A, PLA2G4B, PLA2G4D, PLAC9, PLAG1, PLCB3, PLCD1, PLCG1, PLD2, PLEKHA5, PLEKHA8, PLEKHH2, PLEKHH3, PLEKHM1, PLEKHN1, PLET1, PLK2, PLK5, PLPP3, PLSCR3, PLTP, PLVAP, PLXNC1, PLXND1, PMEL, PMEPA1, PMF1, PML, PMS1, POC5, PODN, POGLUT1, POGLUT2, POGLUT3, POLE2, POLR1E, POLR2A, POLR2J2, POLR3B, POU5F1B, PPIB, PPL, PPM1M, PPP1R10, PPP1R12C, PPP1R3C, PPP2R2A, PPP2R5D, PPP4R1, PPP4R4, PPT2, PRAMEF11, PRAMEF2, PRAMEF25, PRAMEF6, PRCP, PRDM1, PRDM11, PRDM5, PRDM8, PRICKLE1, PRICKLE2, PRIMPOL, PRKCSH, PRLHR, PRLR, PRMT1, PROM2, PROSER3, PRPF38A, PRPF40B, PRPH2, PRPSAP1, PRR12, PRR3, PRR5, PRRC2A, PRRX1, PRRX2, PRSS12, PRSS22, PRSS23, PRSS27, PSG11, PTBP1, PTBP2, PTBP3, PTEN, PTGER2, PTGES, PTGES3, PTHLH, PTK6, PTK7, PTMA, PTN, PTOV1, PTPN13, PTPN23, PTPRS, PTPRU, PTRH1, PUS7, PUSL1, PWWP2A, PXK, PXN, QPRT, QSER1, QTGAL, RAB10, RAB11FIP2, RAB23, RAB25, RAB31, RAB34, RAB38, RAB3IL1, RAB42, RAB5B, RABAC1, RACK1, RAD1, RAET1E, RAET1G, RAET1L, RAI1, RAI14, RAMP1, RAP2B, RARA, RARG, RARRES2, RASA3, RASA4, RASA4B, RASIP1, RASL11A, RAVER1, RBBP4, RBBP8, RBFOX2, RBM12B, RBM23, RBM42, RBMS1, RCN3, RCOR1, RD3, RELA, REM1, RERG, REV3L, REXO2, RFC5, RFX1, RGS12, RGS21, RHBDF1, RHCG, RHOB, RHOD, RHOF, RILPL2, RIN2, RING1, RIOK3, RIPK4, RIPOR1, RIPOR3, RNASE4, RNF144A, RNF152, RNF168, RNF169, RNF19A, RNF2, RNF215, RNF222, RNF223, RNF225, RNF39, RNF40, RNH1, ROBO1, ROR1, ROR2, RP1L1, RPL10A, RPL11, RPL12, RPL13, RPL13A, RPL14, RPL15, RPL17, RPL18, RPL18A, RPL19, RPL21, RPL22, RPL23, RPL23A, RPL24, RPL26, RPL27, RPL27A, RPL29, RPL3, RPL30, RPL31, RPL32, RPL34, RPL35, RPL35A, RPL36, RPL36AL, RPL37, RPL37A, RPL38, RPL4, RPL5, RPL6, RPL7, RPL7A, RPL8, RPRM, RPS10, RPS11, RPS12, RPS13, RPS14, RPS15, RPS15A, RPS16, RPS18, RPS19, RPS20, RPS21, RPS23, RPS24, RPS25, RPS27, RPS27A, RPS3, RPS3A, RPS5, RPS6, RPS7, RPS8, RPS9, RPTN, RRP9, RSAD1, RSAD2, RSL24D1, RSPO1, RUSF1, RYK, S100A11, S100A14, S100A16, S100A8, S100A9, S1PR2, S1PR3, SACK1A, SAFB2, SALL1, SAMD11, SAMD4B, SAMD7, SAMD8, SAMD9, SAP30L, SART1, SAV1, SBSN, SCAF4, SCAF8, SCARB2, SCARF2, SCEL, SCNN1G, SCRIB, SCUBE2, SCYL3, SDC1, SDK1, SDK2, SDR9C7, SEC11A, SEC24C, SEC24D, SEC31A, SEC61B, SELENOM, SELENOP, SELP, SEMA3C, SEMA4B, SEMA5A, SENP7, SEPTIN9, SERPINB12, SERPINB13, SERPINB3, SERPINB4, SERPINF1, SERPING1, SERTAD2, SERTM1, SETBP1, SETD1B, SETD4, SETDB2, SETMAR, SF3A2, SF3B2, SF3B3, SF3B4, SFN, SFRP1, SFRP4, SGF29, SH3BP1, SH3BP5, SH3GL1, SH3PXD2A, SH3PXD2B, SHC1, SHC2, SHISA5, SHISAL1, SHPK, SHPRH, SIAH2, SIGMAR1, SIN3A, SIN3B, SINHCAF, SIVA1, SIX2, SIX5, SLC10A6, SLC12A6, SLC18A2, SLC1A7, SLC24A3, SLC25A25, SLC29A3, SLC2A13, SLC30A5, SLC33A1, SLC35F2, SLC35F6, SLC37A3, SLC39A2, SLC47A1, SLC4A7, SLC5A4, SLC71A2, SLC7A8, SLCO2A1, SLITRK3, SMAD3, SMAD5, SMAGP, SMARCAL1, SMARCB1, SMARCE1, SMC5, SMCO3, SMN1, SMN2, SMO, SMPD4, SMPDL3A, SNAI2, SNAPC2, SNCAIP, SND1, SNRK, SNRNP40, SNRPA, SNRPB, SNRPD2, SNRPE, SNTB2, SNX1, SNX16, SNX21, SNX33, SNX9, SOCS1, SOCS2, SORBS3, SOX13, SOX15, SOX4, SOX5, SOX7, SP3, SP5, SPAG11B, SPART, SPATS2L, SPCS2, SPCS3, SPEF2, SPG21, SPICE1, SPIN1, SPINK5, SPINK6, SPINK7, SPNS2, SPON2, SPPL3, SPRR1A, SPRR1B, SPRR2A, SPRR2D, SPRR3, SPTLC1, SQLE, SRBD1, SRC, SRD5A1, SRD5A3, SRRM1, SRRT, SRSF1, SRSF3, SRSF4, SSBP3, SSBP4, SSC5D, SSH3, SSR1, SSR2, SSR3, SSRP1, ST13, STAG1, STARD5, STARD9, STAT2, STAT5B, STK24, STK3, STK32B, STRA6, STT3A, STX18, STX5, SUCO, SUFU, SULF2, SULT1E1, SULT2B1, SUMO4, SUN1, SUPT16H, SVBP, SWI5, SYCE1L, SYDE1, SYNGAP1, SYPL1, SYT10, SYT15, TAAR6, TAAR8, TACR1, TACSTD2, TAF1A, TAF6, TAF6L, TAMALIN, TANGO6, TAS2R16, TAS2R30, TAS2R5, TAX1BP3, TBC1D10A, TBC1D19, TBC1D2B, TBCD, TBX1, TBX3, TBX6, TCAF2, TCF12, TCF20, TCF7L1, TCIRG1, TCTN2, TDRD12, TDRD3, TEAD2, TEAD3, TECR, TEDDM1, TET1, TEX10, TFAP2C, TFAP4, TGFB1, TGFB1I1, TGFB2, TGFB3, TGFBR3, TGM1, TGM2, TGM7, THADA, THAP12, THAP3, THBS2, THG1L, THPO, THSD4, THSD7A, THUMPD1, TIA1, TIMP2, TIMP3, TLE1, TLL1, TM9SF1, TMED1, TMED10, TMED2, TMEM106B, TMEM109, TMEM117, TMEM119, TMEM120B, TMEM132C, TMEM161A, TMEM184A, TMEM200B, TMEM214, TMEM216, TMEM218, TMEM248, TMEM255B, TMEM256, TMEM26, TMEM39A, TMEM39B, TMEM40, TMEM43, TMEM64, TMEM79, TMEM8B, TMEM9, TMEM91, TMOD3, TMPO, TMPRSS11A, TMPRSS11B, TMPRSS11D, TMPRSS11E, TMPRSS11F, TNFRSF10A, TNFRSF14, TNFSF9, TNRC18, TNS2, TOP1MT, TP53, TP53AIP1, TP53BP1, TP63, TPCN2, TPGS1, TPM4, TPRA1, TPRG1, TPST1, TRAF3IP2, TRANK1, TRERF1, TRHDE, TRIM16, TRIM29, TRIM33, TRIM5, TRIM65, TRIOBP, TRIP10, TRIP6, TRIR, TRMT112, TRPC4, TRPS1, TSC22D2, TSHZ1, TSHZ2, TSHZ3, TSKU, TSNARE1, TSPAN4, TTC21B, TTC22, TTC27, TTC28, TTLL12, TTLL3, TUB, TUBD1, TUFT1, TULP1, TULP3, TVP23B, TVP23C, TWF1, TWIST2, TXNDC15, TXNDC16, TYW1, U2AF2, UBA52, UBA6, UBAP1, UBAP2L, UBE2R2, UBL3, UBQLN4, UBTD2, UBTF, UBXN1, UCN2, UHRF2, ULK4, UNC45A, UNK, UPK1A, UPK3BL1, UPP1, URB1, USP17L22, USP21, USP31, USP6NL, VANGL2, VASH2, VAT1, VGLL4, VIPR2, VMA22, VPS13B, VPS16, VPS37D, VPS4B, VPS54, VSIG10L, VWCE, WASL, WDFY1, WDR27, WDR46, WDR70, WDR75, WDR81, WDR82, WFS1, WIZ, WNT16, WNT2B, WSB1, WT1, XAB2, XRCC1, XRCC3, XRCC5, XXYLT1, XYLT1, YAP1, YIPF2, YTHDC1, YWHAQ, YWHAZ, ZBED3, ZBED8, ZBTB12, ZBTB22, ZBTB4, ZBTB49, ZBTB8A, ZC3H10, ZDHHC1, ZDHHC13, ZDHHC7, ZEB1, ZFHX4, ZFP36L1, ZFTA, ZFYVE16, ZFYVE21, ZHX2, ZKSCAN3, ZMIZ1, ZMYM1, ZMYM5, ZNF135, ZNF143, ZNF16, ZNF160, ZNF207, ZNF212, ZNF214, ZNF248, ZNF254, ZNF280D, ZNF286A, ZNF3, ZNF300, ZNF320, ZNF322, ZNF324B, ZNF333, ZNF34, ZNF347, ZNF398, ZNF414, ZNF43, ZNF442, ZNF445, ZNF446, ZNF454, ZNF462, ZNF469, ZNF496, ZNF497, ZNF500, ZNF503, ZNF512, ZNF516, ZNF519, ZNF559, ZNF564, ZNF611, ZNF616, ZNF618, ZNF627, ZNF660, ZNF662, ZNF665, ZNF703, ZNF704, ZNF747, ZNF77, ZNF782, ZNF783, ZNF785, ZNF813, ZNF823, ZNF83, ZNF841, ZNF852, ZNF860, ZNF878, ZNHIT6, ZNRF1, ZSCAN12, ZSCAN2, ZSCAN23, ZYX
Column: 41467_2020_20087_MOESM11_ESM.xlsx-Supplementary_Data_8B-FinucaneSEG_Cervix_Ectocervix
Caption: S-LDSC. We determined that the non-coding annotations retained the bulk of the overall signals (**8**)  Supplementary Dataset 8

Genes (1897): AAK1, AASDHPPT, ABAT, ABCA2, ABCG2, ABCG4, ABHD14A, ABHD17A, ABHD17B, ABHD8, ABI2, ABR, ACAP3, ACBD5, ACBD7, ACOT7, ACOT8, ACSBG1, ACSL3, ACSL6, ACTL6B, ACTR3B, ACTR6, ACYP2, ADAM11, ADAM22, ADAP1, ADARB2, ADCY1, ADCY2, ADCY8, ADCYAP1R1, ADD2, ADD3, ADGRA1, ADGRA3, ADGRB1, ADGRB2, ADGRB3, ADGRG1, ADGRL1, ADGRL3, ADORA1, AGAP1, AGAP2, AGAP3, AGBL4, AGPAT3, AGPAT4, AHCYL1, AIF1L, AIFM3, AIPL1, AIRE, AJAP1, AK5, AKAP11, AKAP5, AKTIP, ALDH5A1, ALDH6A1, ALDH7A1, ALDOC, ALK, AMER2, AMER3, AMIGO1, AMN1, AMPH, AMZ1, ANK2, ANK3, ANKIB1, ANKRD13B, ANKRD24, ANKRD40, ANKRD46, ANKRD63, ANKRD65, ANKS1B, ANLN, ANO3, ANO4, ANP32E, ANTKMT, AP1S1, AP2B1, AP3B2, AP3M2, AP4S1, APBA1, APBA2, APBB1, APC, APC2, APLNR, APLP1, APP, AQP4, ARB2A, ARF3, ARFGEF3, ARHGAP21, ARHGAP22, ARHGAP33, ARHGAP35, ARHGAP44, ARHGAP5, ARHGDIG, ARHGEF4, ARK2C, ARL3, ARL6, ARL6IP1, ARL8A, ARNT2, ARPP19, ARPP21, ARV1, ASB1, ASCL1, ASF1A, ASIC1, ASIC2, ASPA, ASPDH, ASPHD1, ASPNAT, ASRGL1, ASTN1, ATAT1, ATCAY, ATG4C, ATL1, ATOH7, ATP13A2, ATP1A2, ATP1A3, ATP1B2, ATP2B2, ATP5MJ, ATP6V0A1, ATP6V0C, ATP6V0E2, ATP6V1A, ATP6V1B2, ATP6V1C1, ATP6V1D, ATP6V1E1, ATP6V1F, ATP6V1G2, ATP6V1H, ATP8A2, ATP9A, ATPAF1, ATRNL1, ATXN7L3, ATXN7L3B, AZIN1, B3GALNT1, B3GALT1, B3GAT1, B3GAT2, B3GNT4, B4GALNT1, B4GALNT4, B4GALT2, B4GAT1, BAALC, BABAM1, BACE1, BAD, BAG4, BAP1, BASP1, BBLN, BCAN, BCAS1, BCAS2, BCL2L2, BCL7A, BCR, BEAN1, BEGAIN, BEND6, BHLHA9, BHLHE22, BHLHE41, BID, BLOC1S2, BMERB1, BMP7, BMPR1B, BRINP1, BRINP2, BRINP3, BRMS1L, BRSK1, BRSK2, BSCL2, BSN, BTBD17, BTBD2, BTBD3, BTBD9, BTRC, C10orf105, C10orf90, C11orf87, C12orf76, C14orf132, C18orf32, C19orf25, C19orf73, C1QL1, C1QL2, C1QL3, C1QTNF4, C1orf122, C1orf216, C1orf52, C20orf203, C2CD2L, C2CD4C, C2orf69, C2orf72, C2orf80, C3orf70, C4orf50, C9orf78, CA10, CA11, CA14, CA8, CABCOCO1, CABLES1, CABP1, CABP7, CACNA1A, CACNA1B, CACNA1E, CACNA1I, CACNB3, CACNB4, CACNG2, CACNG3, CACNG4, CACNG5, CACNG7, CACNG8, CACYBP, CADM1, CADM2, CADM4, CADPS, CALHM1, CALM1, CALM2, CALM3, CALN1, CALY, CAMK1D, CAMK1G, CAMK2A, CAMK2B, CAMK2N1, CAMK2N2, CAMK4, CAMKK1, CAMKK2, CAMKMT, CAMKV, CAMSAP2, CAMTA1, CAMTA2, CARMIL2, CARNS1, CASD1, CASKIN1, CBLN2, CBLN4, CBR1, CBX1, CBX5, CBX6, CCDC106, CCDC177, CCDC184, CCDC85A, CCDC85B, CCDC88A, CCDC92, CCK, CCM2, CCP110, CCSAP, CDH10, CDH18, CDH20, CDH22, CDH4, CDH8, CDH9, CDIP1, CDK14, CDK19, CDK2AP1, CDK5, CDK5R1, CDK5R2, CDKN2D, CEBPZOS, CELF3, CELF4, CELF5, CELSR2, CEND1, CENPB, CENPV, CEP15, CEP78, CEP97, CERCAM, CERS1, CFAP126, CFAP263, CFAP418, CFAP90, CGREF1, CHADL, CHCHD6, CHD5, CHLSN, CHN1, CHRM1, CHRNB2, CHST1, CHST10, CHST6, CIMIP5, CINP, CISD2, CIT, CLASP2, CLCN3, CLDN10, CLDND1, CLEC2L, CLEC9A, CLIP2, CLIP3, CLN8, CLSTN1, CLU, CLVS1, CLVS2, CMAS, CMC2, CMTM4, CMTM5, CNDP1, CNGB1, CNIH2, CNIH3, CNMD, CNNM1, CNP, CNPY1, CNRIP1, CNTN1, CNTN2, CNTN5, CNTNAP2, CNTNAP4, CNTNAP5, COA3, COA5, COA6, COBL, COL20A1, COL9A1, COL9A2, COLGALT2, COMMD9, COPS9, CORO2B, CORT, COX6A1, COXFA4, CPE, CPLANE2, CPLX1, CPLX2, CPNE6, CPNE9, CPT1C, CRACDL, CRB1, CRB2, CREG2, CRH, CRIPT, CRMP1, CRTC1, CRYGA, CSMD1, CSMD2, CSMD3, CSPG5, CSRNP3, CST3, CSTPP1, CTNNA2, CTNNA3, CTNND2, CTTNBP2, CTXN1, CTXN2, CTXND1, CX3CR1, CXXC4, CXXC5, CYFIP2, CYP46A1, CYRIA, DAAM2, DAB1, DAGLA, DBI, DBNDD1, DBNDD2, DBX2, DCAKD, DCLK1, DCLK2, DCSTAMP, DCTN1, DCTN6, DDA1, DDAH1, DDHD2, DDN, DEAF1, DENND11, DENND1A, DENND5A, DENND6B, DESI1, DGKB, DGKZ, DIP2B, DIPK1A, DIPK1C, DIRAS2, DISC1, DISP2, DISP3, DLEU7, DLG1, DLG2, DLG4, DLGAP1, DLGAP2, DLGAP3, DLL3, DLX1, DLX2, DMTN, DNAH9, DNAJB2, DNAJC12, DNAJC18, DNAJC5, DNAJC6, DNAJC7, DNAL1, DNER, DNM1, DNM1L, DNM3, DOC2A, DOCK1, DOCK3, DOHH, DOK5, DOK6, DPF1, DPP10, DPP6, DPY19L3, DPYSL2, DPYSL4, DPYSL5, DRAXIN, DRC11, DRD1, DRD5, DSCAM, DSCAML1, DTD2, DTNA, DTNB, DTNBP1, DUSP8, DYDC2, DYNC1I1, DYNC1LI2, DYNLL1, DYNLL2, DYNLRB1, DYNLT2B, DYNLT5, DZIP1, ECE2, EDIL3, EFNB3, EFR3B, EGR4, EHD3, EHMT2, EID2, EID2B, EIF4E, EIF4E1B, EIPR1, ELAVL2, ELAVL3, ELAVL4, ELFN2, ELMO1, ELMOD1, ELOB, ELOVL2, EMC2, EMID1, ENC1, ENHO, ENKUR, ENO2, ENO4, ENOPH1, ENSA, ENTREP2, EPB41L1, EPHA5, EPHB1, EPHX4, EPN2, EPS15, ERBB4, ERBIN, ERC2, ERI3, ERMN, ETFRF1, ETNPPL, ETV1, EVI2A, EVI5L, EVL, EXTL1, FABP7, FAIM2, FAM107A, FAM107B, FAM110B, FAM131A, FAM131B, FAM131C, FAM13C, FAM149A, FAM149B1, FAM163B, FAM168A, FAM169A, FAM171A1, FAM171A2, FAM171B, FAM181B, FAM184A, FAM184B, FAM217B, FAM219A, FAM228B, FAM234B, FAM237A, FAM241B, FAM47E, FAM81A, FAM90A1, FBLL1, FBXL16, FBXL17, FBXL19, FBXO2, FBXO41, FBXO44, FBXO45, FBXW11, FBXW4, FBXW7, FCHO1, FDX2, FEZ1, FEZF1, FEZF2, FGF1, FGF17, FGF20, FGFBP3, FGFR2, FKBP1B, FKBP8, FLRT1, FMN2, FMNL2, FN3K, FN3KRP, FNDC10, FOXD4L3, FOXG1, FOXRED2, FRA10AC1, FREM3, FRMD5, FRMPD2, FRRS1L, FRS3, FSD1, FSD1L, FSTL4, FSTL5, FUT9, FXYD7, FYN, FZD9, GAB2, GABARAPL2, GABBR1, GABBR2, GABRA1, GABRA2, GABRA4, GABRA5, GABRA6, GABRB1, GABRB2, GABRB3, GABRD, GABRG1, GABRG2, GAD1, GAD2, GALNT13, GALNT9, GALNTL6, GALP, GAP43, GAREM2, GARNL3, GBX2, GCSH, GDA, GDAP1, GDAP1L1, GDF1, GDF11, GDPD1, GET1, GFAP, GIT1, GJA1, GJC2, GLRB, GLUD1, GMFB, GNA12, GNAL, GNAO1, GNAQ, GNAZ, GNB1, GNG13, GNG2, GNG3, GNG4, GNG7, GNL1, GNPTAB, GOLGA7, GOLGA7B, GOLM2, GPC5, GPD2, GPHN, GPM6A, GPR12, GPR137B, GPR137C, GPR151, GPR158, GPR162, GPR19, GPR26, GPR27, GPR37, GPR37L1, GPR45, GPR62, GPR75, GPR83, GPR85, GPR88, GPRC5B, GPRIN1, GPSM2, GPT2, GRAMD1C, GRAMD2B, GRIA1, GRIA2, GRIA4, GRID1, GRIK1, GRIK2, GRIK4, GRIN1, GRIN2A, GRIN2B, GRIN2C, GRIN2D, GRIN3A, GRM1, GRM3, GRM4, GRM5, GRM7, GSG1L, GSK3A, GSTM5, GSX1, GSX2, GTF2H5, GUK1, H2AZ2, HABP4, HACD3, HAGHL, HAP1, HAPLN2, HCN2, HCRT, HCRTR2, HDAC11, HDDC2, HDGFL3, HDHD2, HECW1, HEPACAM, HES5, HES6, HHIP, HHIPL1, HIGD1A, HIGD1B, HINT3, HIP1R, HIPK2, HMGCLL1, HMX1, HPCA, HPCAL1, HPCAL4, HRAS, HRH3, HRK, HS3ST4, HS3ST5, HSBP1, HSD11B1L, HSPBP1, HTR1A, HTR2A, HTR5A, HTR6, ICA1L, ICAM5, IDNK, IFI27L2, IFNA6, IGDCC3, IGIP, IGLON5, IGSF11, IGSF21, IGSF8, IL17D, IMMP1L, INA, INIP, INPP5F, INSM2, INSYN1, INSYN2A, IQCE, IQCK, IQSEC1, IQSEC3, ITM2C, ITPK1, ITPKA, ITPKB, JAKMIP1, JAKMIP2, JAKMIP3, JPH3, JPH4, KAT2B, KBTBD11, KBTBD6, KCNA1, KCNA2, KCNA6, KCNAB2, KCNC1, KCNC2, KCNC4, KCND2, KCND3, KCNF1, KCNG2, KCNG4, KCNH3, KCNH5, KCNH8, KCNIP1, KCNIP3, KCNIP4, KCNJ10, KCNJ4, KCNJ6, KCNJ9, KCNK10, KCNK4, KCNK9, KCNMB2, KCNMB4, KCNN1, KCNN3, KCNQ2, KCNQ3, KCNS1, KCNT1, KCNV1, KCTD13, KCTD16, KCTD17, KCTD2, KCTD4, KCTD6, KCTD8, KHDC1, KHDC3L, KIAA0319, KIAA0408, KIAA0513, KIAA0930, KIAA1549L, KIAA2012, KIF1A, KIF1B, KIF21A, KIF21B, KIF26B, KIF3A, KIF3B, KIF3C, KIF5A, KIF5B, KIF5C, KIF6, KIFAP3, KIFC2, KIRREL3, KISS1R, KLC1, KLC2, KLF16, KLHDC3, KLHL1, KLHL2, KLHL32, KLHL5, KLRC2, KLRC3, KNCN, KNDC1, KRT222, LACC1, LAMP5, LANCL1, LANCL2, LARP6, LARS2, LCMT1, LCN9, LDLRAD4, LGI1, LGI3, LHFPL3, LHFPL4, LHPP, LHX2, LIMK1, LIN7B, LINGO1, LIX1, LLGL1, LMBRD2, LMO2, LMO3, LMO4, LMTK3, LPAR1, LRFN1, LRFN2, LRFN5, LRP1B, LRP2BP, LRP3, LRP4, LRRC23, LRRC3B, LRRC4, LRRC4B, LRRC4C, LRRC55, LRRC7, LRRN1, LRRN2, LRRTM1, LRRTM2, LRRTM3, LRRTM4, LRTM2, LSAMP, LUZP2, LY6H, LYNX1, LYPD1, LYPD6, LYRM7, LYRM9, LYSMD2, LZTS1, LZTS3, MACIR, MAG, MAGI2, MANEAL, MAP1A, MAP1B, MAP1LC3A, MAP2, MAP2K1, MAP2K4, MAP3K10, MAP4, MAP4K4, MAP6, MAP6D1, MAP7, MAPK1, MAPK10, MAPK11, MAPK3, MAPK4, MAPK8IP1, MAPK8IP2, MAPK9, MAPRE2, MAPRE3, MAPT, MARCKSL1, MAST1, MAST3, MATK, MATR3, MBD3, MBLAC2, MBOAT2, MBP, MCF2L2, MCHR2, MCRIP1, MCUR1, MDGA2, MED12L, MED29, MEGF10, MEGF11, MEGF8, MEIS3, MEPE, MESP2, METRN, METTL26, MFAP3L, MFRP, MGAT3, MGAT5B, MICOS10, MICU3, MIEN1, MKRN3, MLC1, MLF2, MLLT11, MLST8, MMD, MMD2, MMP16, MMP17, MMP24, MOAP1, MOBP, MOCS2, MOG, MORN4, MPP2, MPPED1, MRFAP1, MRFAP1L1, MRO, MRPL41, MRPL48, MRPS14, MSI2, MT3, MTA3, MTCL3, MTMR10, MTMR7, MTMR9, MTSS2, MTURN, MVB12B, MYH15, MYO10, MYO16, MYO5A, MYPOP, MYRF, MYRIP, MYT1, MYT1L, MZT1, MZT2A, MZT2B, NAA38, NABP2, NACAD, NACC1, NACC2, NALCN, NALF1, NANOS3, NAP1L5, NAPB, NAPEPLD, NAPG, NAT14, NCALD, NCAM1, NCAM2, NCAN, NCDN, NCS1, NDFIP1, NDRG2, NDRG3, NDRG4, NDST3, NDUFA3, NDUFA5, NDUFAF8, NDUFB8, NECAB1, NECAB2, NECAP1, NEFM, NEIL2, NELL1, NELL2, NENF, NETO1, NEURL1, NEUROD1, NEUROD2, NEUROD6, NF2, NFASC, NGB, NGEF, NGRN, NHLH2, NICOL1, NIM1K, NIPA1, NIPAL3, NKAIN2, NKAIN3, NKAIN4, NKIRAS1, NKX2-2, NKX6-2, NLGN1, NLK, NME9, NMNAT2, NOL4, NOL7, NOS1AP, NOVA1, NOVA2, NOX3, NPAS1, NPAS3, NPM2, NPTX1, NPTXR, NR2E1, NRCAM, NRG3, NRGN, NRIP3, NRL, NRN1, NRSN1, NRSN2, NRXN1, NRXN2, NSF, NSG2, NSL1, NSMF, NT5M, NTM, NTN3, NTNG2, NTPCR, NTRK2, NTSR2, NUCKS1, NUDCD2, NUDCD3, NUDT14, NUDT3, NUTF2, NWD1, NXPH1, NXPH2, NYAP1, OAZ2, OC90, OCIAD1, OCM, OCM2, ODAPH, OLFM1, OLFM2, OLFM3, OLIG1, OLIG2, OMG, OPALIN, OPCML, OPRD1, OPRK1, OR13J1, OR14I1, OR2L13, OSBPL1A, OTOF, OTOL1, OTUB1, OTUD7A, P2RX7, P2RY12, PAAF1, PACC1, PACS2, PACSIN1, PAFAH1B3, PAIP2B, PAK1, PAK5, PALM, PANX2, PAQR4, PAQR6, PAQR8, PARD6A, PAX6, PCDH10, PCDH15, PCDH8, PCDH9, PCLO, PDE6B, PDE6D, PDE6H, PDXK, PDXP, PDYN, PDZD7, PEA15, PELI3, PET117, PEX10, PEX16, PEX5L, PFDN2, PFDN4, PFDN6, PFN2, PGBD5, PGM2L1, PHACTR3, PHF24, PHGDH, PHLPP1, PHYHIP, PHYHIPL, PIANP, PIGX, PIK3R2, PIN1, PINK1, PIP4K2A, PIRT, PITHD1, PITPNC1, PITPNM1, PITPNM3, PKP4, PLA2G12A, PLCB1, PLEKHB1, PLEKHB2, PLEKHM2, PLK5, PLPP4, PLPPR1, PLPPR2, PLPPR3, PLPPR4, PLPPR5, PMCH, PMP2, PMVK, PNMA1, PNMA2, PNMA8A, PNMA8B, PNPLA8, POC1B, PODXL2, POGK, POLE4, POLR2F, POLR2I, POLR2K, POLR3H, PON2, POU3F2, POU3F3, POU6F2, PPFIA2, PPFIA3, PPFIA4, PPIAL4G, PPM1H, PPP1R16B, PPP1R1B, PPP1R26, PPP1R9B, PPP2CA, PPP2CB, PPP2R2B, PPP2R2C, PPP2R5B, PPP2R5C, PPP3CA, PPP3R1, PPP4R4, PRDM12, PREPL, PREX1, PREX2, PRKACB, PRKAR1B, PRKCA, PRKCE, PRKCG, PRKCZ, PRMT8, PRNP, PRODH, PRR18, PRR36, PRR7, PRRT1, PRRT2, PRRT3, PRSS35, PRTFDC1, PRXL2B, PSAT1, PSD, PSD2, PSD3, PSIP1, PSME3IP1, PSRC1, PSTK, PTER, PTH2R, PTN, PTP4A2, PTPA, PTPN11, PTPN5, PTPRA, PTPRD, PTPRN, PTPRN2, PTPRR, PTPRT, PTPRZ1, PTS, PURG, PXK, PYCR3, PYDC1, QDPR, QKI, QTMAN, R3HDM1, RAB11FIP4, RAB15, RAB22A, RAB26, RAB30, RAB3A, RAB3B, RAB3C, RAB3IP, RAB40B, RAB4B, RAB5A, RAB6A, RAB6B, RAB6C, RABEP1, RAC1, RAC3, RALYL, RANBP3L, RAP1GDS1, RAP2A, RAPGEF4, RAPGEF5, RASGEF1A, RASGRF1, RASGRF2, RASL10A, RASSF2, RB1CC1, RBFOX1, RBSN, RBX1, REEP2, RESP18, RFK, RFTN2, RFX4, RGR, RGS11, RGS17, RGS20, RGS4, RGS7, RHBDD2, RHBDL1, RHBDL3, RHOU, RIMKLA, RIMS1, RIMS2, RIMS3, RIMS4, RIPPLY2, RIT2, RLBP1, RLIG1, RMDN3, RND2, RNF11, RNF112, RNF141, RNF157, RNF175, RNF182, RNF187, RNF208, RNF220, RNFT2, ROGDI, ROM1, RORB, RPH3A, RPRD1A, RPRML, RPS6KL1, RSPH1, RTBDN, RTL6, RTN1, RTN3, RTN4R, RTP5, RUFY2, RUFY3, RUNDC3A, RUNDC3B, RYR3, S100B, S1PR5, SALL2, SALL3, SAMD1, SAMD12, SAMD14, SAP18, SAPCD2, SARAF, SBK1, SCAMP1, SCAMP5, SCD5, SCG3, SCG5, SCHIP1, SCN1A, SCN2A, SCN2B, SCN3A, SCN3B, SCOC, SCRG1, SCRN1, SCRN3, SCRT2, SDC3, SEC14L5, SEC61A2, SEC62, SELENOT, SELENOW, SEMA4D, SEMA4F, SEMA5B, SEMA6B, SEPTIN3, SEPTIN4, SEPTIN5, SEPTIN7, SEPTIN8, SERGEF, SERINC1, SERP2, SERPINI1, SEZ6, SEZ6L, SEZ6L2, SFXN5, SGCZ, SGIP1, SGSM1, SGSM2, SGTB, SH2D5, SH3GL2, SH3GL3, SHANK1, SHANK2, SHC3, SHF, SHISA4, SHISA6, SHISA7, SHISA9, SHISAL1, SHTN1, SIAH3, SIK3, SIPA1L1, SIRPA, SIRT2, SKA2, SKP1, SLAIN1, SLC12A5, SLC15A2, SLC15A5, SLC17A6, SLC17A7, SLC18B1, SLC1A2, SLC1A3, SLC1A4, SLC22A15, SLC22A17, SLC24A2, SLC25A18, SLC25A22, SLC25A23, SLC2A13, SLC30A3, SLC32A1, SLC35F1, SLC35F3, SLC38A8, SLC39A10, SLC39A12, SLC44A1, SLC48A1, SLC4A10, SLC4A4, SLC5A11, SLC6A1, SLC6A11, SLC6A12, SLC6A15, SLC6A17, SLC7A11, SLC7A14, SLC8A2, SLCO1A2, SLCO1C1, SLIT1, SLITRK1, SLITRK5, SMARCD3, SMIM13, SMIM17, SMIM18, SMIM29, SMIM43, SMIM8, SMOC1, SMOX, SNAP25, SNAP91, SNCA, SNCB, SNCG, SNN, SNPH, SNRNP25, SNRNP27, SNRPN, SNTA1, SNTG1, SNU13, SNURF, SNX10, SNX27, SNX32, SOBP, SOD1, SOHLH1, SORCS2, SORCS3, SOWAHA, SOX1, SOX11, SOX2, SOX21, SOX8, SOX9, SP9, SPAG16, SPAG9, SPAST, SPATA2, SPECC1, SPEF1, SPIRE1, SPOCK2, SPOCK3, SPRED1, SPRN, SPRYD3, SPRYD7, SPTAN1, SPTBN4, SPX, SRARP, SRGAP3, SRI, SRP9, SRR, SRRM3, SRRM4, SSBP4, SSTR4, ST18, ST6GALNAC5, ST6GALNAC6, ST8SIA1, ST8SIA3, STAU2, STH, STK32C, STMN1, STMN2, STMN3, STMN4, STOML1, STOML3, STON2, STOX1, STOX2, STUB1, STUM, STX1A, STX1B, STXBP1, STXBP5L, STXBP6, SUB1, SUGT1, SULT4A1, SUMO3, SV2A, SV2B, SVIP, SVOP, SYBU, SYN3, SYNDIG1, SYNDIG1L, SYNGR1, SYNGR3, SYNJ1, SYNJ2, SYNPR, SYT1, SYT11, SYT13, SYT17, SYT3, SYT4, SYT5, SYT6, SYT9, SYTL2, TAAR6, TACR3, TAF13, TAFA1, TAFA2, TAFA5, TAGLN3, TAOK3, TARS3, TATDN3, TBC1D12, TBC1D13, TBC1D24, TBCB, TBKBP1, TBR1, TCEA2, TCFL5, TECPR2, TERF2, TERF2IP, TEX2, TFAP2D, TFAP2E, TFPT, THAP10, THRA, THY1, TIAM1, TLCD5, TLE5, TM2D3, TMA7, TMC7, TMCC2, TMEFF1, TMEFF2, TMEM121, TMEM121B, TMEM126B, TMEM130, TMEM132A, TMEM132B, TMEM132D, TMEM132E, TMEM144, TMEM145, TMEM14A, TMEM151A, TMEM151B, TMEM158, TMEM160, TMEM163, TMEM169, TMEM17, TMEM170B, TMEM178A, TMEM179, TMEM196, TMEM198, TMEM200C, TMEM219, TMEM221, TMEM229A, TMEM229B, TMEM235, TMEM240, TMEM271, TMEM278, TMEM59L, TMEM74, TMEM9, TMEM94, TMEM9B, TMIE, TMOD2, TMTC4, TNIK, TNK2, TNPO2, TNR, TOLLIP, TP53BP2, TP53INP2, TPD52, TPPP, TPRG1L, TRAK2, TRAM1L1, TRAPPC6B, TRIM2, TRIM23, TRIM37, TRIM41, TRIM46, TRIM67, TRIM9, TRPM2, TRPM3, TSC22D4, TSLIG3C, TSPAN3, TSPAN5, TSPOAP1, TSPYL1, TSPYL4, TTBK1, TTC1, TTC3, TTC7B, TTC9B, TTL, TTLL7, TTYH1, TTYH2, TUB, TUBA1A, TUBA1B, TUBB2A, TUBB2B, TUBB3, TUBB4A, TUBG2, TULP4, TUSC2, TVP23A, TXNL4A, TYRO3, UBAP1L, UBE2M, UBE2V2, UBL3, UBL5, UCHL1, UCMA, UCN, UGT8, ULK2, UNC13A, UNC13C, UNC5A, UNC5D, UNC79, UNC80, UROS, USE1, USF2, USP46, UTS2B, VAMP2, VAPB, VASH1, VAT1L, VAX1, VAX2, VPS26B, VPS37D, VPS41, VSNL1, VSTM2A, VSTM2B, VSTM2L, VSTM5, VSX1, VTI1B, VWA5B2, VWC2, VWC2L, VXN, WASF1, WASF3, WBP2, WDFY3, WDR17, WDR47, WDR49, WDR7, WIF1, WIPF2, WNK1, WNT10B, WNT7A, WSB2, WSCD1, WWC1, WWOX, YJEFN3, YPEL4, YWHAB, YWHAE, YWHAG, YWHAH, YWHAQ, YWHAZ, ZBED11, ZBTB18, ZBTB47, ZBTB8B, ZCCHC17, ZCCHC24, ZCRB1, ZDHHC14, ZDHHC22, ZEB2, ZER1, ZFP1, ZFR, ZFR2, ZFYVE16, ZHX1, ZIC1, ZIC2, ZIC5, ZMAT2, ZNF285, ZNF365, ZNF415, ZNF428, ZNF470, ZNF536, ZNF664, ZNF680, ZNF771, ZNF804A, ZNF853, ZNF883, ZNRF3, ZSWIM9
Column: 41467_2020_20087_MOESM11_ESM.xlsx-Supplementary_Data_8B-FinucaneSEG_Brain_Amygdala
Caption: S-LDSC. We determined that the non-coding annotations retained the bulk of the overall signals (**8**)  Supplementary Dataset 8

Paper: PMC7721881 (part 54 of 81)
